Source: Rummagene, which extracts columns of genes from supplementary tables. Genes are given as human symbols even where the study used another organism, and not in the table's order.

Genes (5): VEGFA, IL6, TNF, PTGS2, IL2
Column: dddt-16-435.nxml--Gene
Caption: are TNF, IL6, VEGF-A, CXCL8, PTGS2, IL2 in descending order of degrees of freedom (**Table 3**)  Key Nodes and Topological Parameters of the PPI NetworkTNFIL-6VEGFIL-8PTGS2IL-2

Paper: PMC8865873
